Gene lists read by software from the paper's tables and supplementary files (Rummagene). Names were converted to human gene symbols, whatever the organism studied; row order is not kept.

Genes (8): F8, F7, F3, F10, ATP5PF, F2, F9, F5
Column: mmc1.docx-0-Table_S1_Characteristics_of_the_10_broiler_farms_in_this_study

Paper: PMC13589139
